Paper: PMC4547852
Source: Rummagene, which extracts columns of genes from supplementary tables. Genes are given as human symbols even where the study used another organism, and not in the table's order.

Column: msb0011-0824-sd3.xlsx-Sheet1-Unnamed_2
Caption: driver events, considering alterations detected in at least 2% of the samples under consideration (**Table EV2**)
Genes (290): ABTB3, AGAP2, AJUBA, AKT1, APC, APRT, ARID1A, ASCC3, ATM, AUTS2, B2M, BAP1, BRAF, BRCA1, BRCA2, BRINP3, C10orf71, C1GALT1, C6orf15, CABLES1, CACNA1A, CALM3, CAMK1D, CASKIN1, CASP8, CBFB, CCDC144A, CCND1, CCSER1, CDAN1, CDH1, CDK17, CDK6, CDKN1B, CDKN2A, CDKN2C, CEBPA, CHD1, CHD3, CHD4, CHD6, CHMP4B, CHODL, CHSY3, CLIC6, CLIP2, CMAS, CNIH4, CNNM3, COL4A5, CPEB2, CREBBP, CTCF, CTNNB1, CTSG, CUL1, CYP21A2, CYP4F22, DDAH1, DIPK1C, DNM2, DNMT3A, E2F1, ECPAS, EGFR, EP300, EPHA2, EPHA3, EPHA6, EPHA7, ERBB2, ERBB3, ERRFI1, ESR1, ETV6, FAM124B, FAM222B, FBXW7, FEM1C, FGFR1, FGFR2, FGFR3, FLT3, FOXD4L4, FSIP2, GABRA1, GABRA6, GABRB2, GATA3, GATA6, GFOD1, GLDC, GNAQ, GPHN, GPS2, GRIN2D, GSTP1, GSX2, HAX1, HCN1, HCN4, HLA-B, HOXA13, HRAS, ID4, IDH1, IDH2, IGFBP1, IL1RAPL1, ING1, INSR, IRF2BP1, ITGAL, ITPR1, KAT2B, KAZN, KCNH5, KCNIP4, KCNMB4, KCTD1, KDM6A, KEAP1, KIF13B, KIF3A, KIT, KLF5, KMT2A, KRAS, LARP4B, LCMT2, LMNA, LONRF1, LPA, LRP1B, LRRC37A3, LRRC74A, LRRTM4, LTBP4, MAGEL2, MAGI2, MAP2K4, MAP3K1, MAP3K7, MAPK1, MAPKBP1, MDGA2, MET, MGMT, MLH1, MROH1, MSI2, MTM1, MTOR, MX1, MYCL, MYH3, MYO1B, NAALADL2, NAB1, NCKAP5, NEFH, NEGR1, NF1, NFE2L2, NHSL2, NINL, NKAIN2, NLGN2, NOBOX, NOTCH1, NOTCH2, NPAS3, NPM1, NPS, NRAS, NRG1, NRG3, NRXN2, NRXN3, NSD1, OBSCN, OPRM1, OR5H6, PABIR1, PAN3, PARD3, PAX8, PBRM1, PDE8B, PDGFRL, PEG10, PFN2, PHF6, PHKB, PHLDA1, PHLPP1, PIEZO2, PIK3CA, PIK3R1, PKD2, PLCL1, PLPPR3, PLSCR5, PLXDC2, POLE, PPARG, PPM1E, PPP2R1A, PRAMEF11, PRDM2, PRKAR1B, PRRX1, PTEN, PTGES3, PTPN11, PTTG1IP, PYCARD, RAC1, RARB, RASGRF2, RB1, RBBP8, RBFOX1, RBM10, RBP1, RD3, RHEB, RPSA2, RUNX1, SAMD4B, SAP30, SDC3, SDK1, SETD2, SGPP2, SKAP1, SLC12A2, SLC24A3, SLC6A3, SMAD3, SMAD4, SMARCA4, SOX17, SRXN1, SSX4B, ST7L, STK11, STK35, STRC, SYN1, TAF4, TASOR, TCF7, TCF7L2, TEKTL1, TET2, TGFBR2, THSD4, TIGD5, TMEM132E, TMEM185A, TNRC18, TNXB, TOX, TP53, TRAF3, TRIM44, TRIM7, TRIM77, TWF1, U2AF1, UBE3C, UGT1A7, UGT1A9, UGT2B10, UGT2B15, USP22, VDR, VHL, WFS1, WT1, YWHAE, ZBED8L, ZC3HC1, ZEB2, ZIM3, ZNF703, ZNRF3, ZSCAN25, ZZEF1
